Paper: PMC7825731
Gene lists read by software from the paper's tables and supplementary files (Rummagene). Names were converted to human gene symbols, whatever the organism studied; row order is not kept.

Column: cancers-13-00184.nxml--Eph_Family
Caption: have been reported to be either up- or downregulated based on the cancer type (**Table 2**)  Examples of the regulation of Eph family members in haematopoietic malignanciesEPHB4EPHB1EPHB6EPHA4, EPHB2 AND EPHB4EPHA7EPHA3EPHRIN-A4
Genes (5): EPHA3 EPHA7 EPHB1 EPHB4 EPHB6
